Gene lists read by software from the paper's tables and supplementary files (Rummagene). Names were converted to human gene symbols, whatever the organism studied; row order is not kept.

Genes (120): GPNMB, FAM20A, ASPN, BIRC3, COL1A2, CABP4, APOBEC3F, TAGLN2, FCGR2B, DOK2, PPP1R15A, LIF, LILRA6, TNFAIP3, CHI3L1, EMP3, BCL3, PRF1, EMILIN1, LOXL2, AQP9, ABCC3, HSD3B7, TREM1, SNX8, GDF15, CD248, TMEM140, RGS16, IL10, THBD, CD93, SNAI1, F13A1, SPHK1, EMILIN2, BACE2, KDELR3, CD163, TGFBI, MYO1E, ZDHHC12, LTBP2, ANG, ISG20, SFRP4, COL1A1, PLAUR, CLEC5A, SRPX2, C1R, S100A9, S100A8, SERPINH1, RAB27A, SERPINE1, SERPING1, HK3, C1RL, COL5A1, CD274, SECTM1, SLC43A3, TIMP1, LTF, TNFRSF12A, CFI, TNFRSF10D, IL1RN, LUM, ZC3H12A, STEAP3, PLXND1, MRC2, HSPA6, FOSL2, SERPINA3, MPZL2, SLC16A3, COL3A1, CLIC1, IL2RA, NFKBIZ, ITGA5, PLAU, SPOCD1, COL6A3, OSMR, TMEM255B, NUAK2, CLEC2B, PLK3, ITPRIP, CDCP1, ANXA2, ICAM1, ABCD1, TNFRSF14, HSPG2, MMP14, S100A4, FAM114A1, C1S, FOSL1, UPP1, ANPEP, CISH, SOCS1, PPP1R3B, CHI3L2, ACP5, PYGL, GPX8, FN1, SOCS3, RAB38, CLCF1, IRF1, PDPN, MBOAT1
Column: JCMM-28-e18393-s001.docx-2-Gene_name

Genes (119): SLC43A3, CD93, SOCS3, CFI, LTBP2, SERPINA3, STEAP3, RAB27A, LIF, SERPING1, FOSL1, SECTM1, ABCD1, FAM114A1, MRC2, CLEC2B, CLIC1, FN1, TNFAIP3, NFKBIZ, F13A1, ZDHHC12, RGS16, TMEM140, GPX8, MYO1E, ITPRIP, TAGLN2, AQP9, PLAU, CD248, SNX8, LTF, SERPINE1, CLEC5A, SPOCD1, SERPINH1, S100A4, CD163, APOBEC3F, SRPX2, TREM1, EMILIN2, HSPG2, TNFRSF10D, CDCP1, FCGR2B, PPP1R15A, MBOAT1, IRF1, COL1A2, PPP1R3B, HSD3B7, PLK3, COL5A1, EMILIN1, C1RL, ANG, THBD, MPZL2, OSMR, UPP1, HK3, TIMP1, MMP14, GDF15, ZC3H12A, BCL3, ITGA5, CHI3L2, TMEM255B, ACP5, C1S, BIRC3, PDPN, SNAI1, FAM20A, CABP4, SOCS1, COL6A3, COL1A1, CLCF1, RAB38, CHI3L1, CISH, SPHK1, COL3A1, LILRA6, C1R, PRF1, LUM, SFRP4, PLXND1, NUAK2, BACE2, SLC16A3, ASPN, S100A9, IL10, LOXL2, ICAM1, CD274, FOSL2, KDELR3, S100A8, ABCC3, TNFRSF14, PYGL, TNFRSF12A, ISG20, DOK2, IL1RN, ANPEP, ANXA2, GPNMB, EMP3, IL2RA, TGFBI, PLAUR
Column: JCMM-28-e18393-s001.docx-3-TCGA

Genes (118): ICAM1, CD274, CDCP1, TIMP1, TNFRSF12A, ANG, S100A4, IRF1, ASPN, SERPINH1, CLEC2B, LILRA6, HSPA6, ACP5, KDELR3, EMILIN1, ZC3H12A, LTF, CISH, HK3, CLCF1, MPZL2, ABCC3, MMP14, SOCS1, OSMR, SPOCD1, CLIC1, MBOAT1, SLC43A3, PPP1R3B, FOSL2, SECTM1, IL2RA, COL1A2, CABP4, C1S, SFRP4, PRF1, RGS16, CLEC5A, TNFRSF14, PLXND1, THBD, COL5A1, PLAU, BCL3, SERPINE1, UPP1, MYO1E, GPX8, CD163, LOXL2, CHI3L2, LUM, C1R, DOK2, BACE2, HSPG2, SPHK1, TMEM140, SNAI1, SRPX2, AQP9, BIRC3, GDF15, NUAK2, FN1, C1RL, SERPINA3, GPNMB, TAGLN2, SOCS3, F13A1, ABCD1, ITPRIP, TGFBI, ANPEP, HSD3B7, ITGA5, S100A8, SNX8, LTBP2, CD93, NFKBIZ, TREM1, S100A9, CFI, FOSL1, PDPN, PLK3, ANXA2, TNFAIP3, PLAUR, PPP1R15A, COL3A1, ZDHHC12, TMEM255B, TNFRSF10D, IL10, SLC16A3, EMP3, CD248, ISG20, RAB27A, APOBEC3F, COL1A1, EMILIN2, FCGR2B, CHI3L1, FAM20A, STEAP3, COL6A3, RAB38, FAM114A1, LIF, SERPING1, PYGL
Column: JCMM-28-e18393-s001.docx-3-CGGA325

Genes (116): HK3, IL2RA, PDPN, NFKBIZ, TMEM140, LOXL2, S100A8, SLC16A3, EMP3, IRF1, S100A4, OSMR, C1RL, CLIC1, DOK2, ANPEP, STEAP3, GDF15, MBOAT1, LTBP2, BACE2, FAM114A1, LUM, KDELR3, MYO1E, TMEM255B, FN1, CD163, ABCD1, CDCP1, TREM1, ICAM1, ZC3H12A, PLAU, SERPINA3, NUAK2, ISG20, CLEC5A, COL6A3, BIRC3, CABP4, C1R, EMILIN1, TNFRSF12A, ITPRIP, FAM20A, PYGL, HSPG2, CD248, TAGLN2, FCGR2B, EMILIN2, SPOCD1, PLAUR, PPP1R15A, HSPA6, RAB38, MMP14, COL1A2, COL5A1, CFI, AQP9, MRC2, TNFAIP3, MPZL2, S100A9, ABCC3, LILRA6, PPP1R3B, SNX8, SERPING1, ITGA5, LTF, ASPN, RGS16, CLCF1, BCL3, C1S, THBD, CD274, ZDHHC12, SERPINE1, HSD3B7, SERPINH1, SLC43A3, COL3A1, TGFBI, LIF, CHI3L2, CISH, FOSL1, GPNMB, GPX8, FOSL2, ANXA2, APOBEC3F, CD93, TNFRSF14, PLK3, F13A1, IL10, COL1A1, TNFRSF10D, SNAI1, SPHK1, SOCS1, SRPX2, CHI3L1, ANG, SECTM1, SFRP4, PRF1, SOCS3, CLEC2B, IL1RN, RAB27A
Column: JCMM-28-e18393-s001.docx-3-CGGA693

Paper: PMC11135907
